Paper: PMC10918567
Source: Rummagene, which extracts columns of genes from supplementary tables. Genes are given as human symbols even where the study used another organism, and not in the table's order.

Column: mmc1.pdf-1-Pedigree; mmc2.xlsx-S5_SGS_Results-Table_S5; mmc2.xlsx-S6_Duo_SGS_Results-Unnamed_1; mmc3.pdf-8-Pedigree
Genes (7): KRT1 KRT10 KRT3 KRT7 KRT9 KRT5 KRT4

Column: mmc2.xlsx-S6_Duo_SGS_Results-Unnamed_2
Genes (6): KRT7 KRT3 KRT9 KRT4 KRT1 KRT5

Column: mmc2.xlsx-S8_STRs-Unnamed_3
Genes (42): GPANK1 EHMT2 STAB2 PRRC2A BAG6 ZSCAN26 C2 ASCL1 NFKBIL1 CLIC1 ZNF311 WASHC3 MSH5 DRAM1 LTA GABBR1 NELFE SYCP3 LY6G5C HLA-G ZSCAN31 PBX2 PAH ZKSCAN3 IGF1 TRIM27 ABHD16A C12orf42 LSM2 HSPA1L MOG SLC44A4 HLA-F GPX6 LST1 PARPBP VARS1 MYBPC1 NUP37 GNPTAB CHPT1 VWA7
